Paper: PMC8260610
Gene lists read by software from the paper's tables and supplementary files (Rummagene). Names were converted to human gene symbols, whatever the organism studied; row order is not kept.

Column: 41598_2021_Article_93049.nxml--Target_genes
Caption: The forward and reverse primers (Oligomer, Bioneer, Daejeon, Korea) used are listed in Table **2**  List of primers used for the qRT-PCR analysis of co-cultured embryonic bodiesOCT4SOX2E-CadLamininPAX2PAX8ATOH1M7AGAPDH
Genes (6): ATOH1, GAPDH, PAX2, PAX8, POU5F1, SOX2
